Paper: PMC6137171 (part 1 of 2)
Source: Rummagene, which extracts columns of genes from supplementary tables. Genes are given as human symbols even where the study used another organism, and not in the table's order.

Column: 41598_2018_32146_MOESM2_ESM.xlsx-TableS1-Unnamed_1
Caption: Supplementary Table
Genes (94): HMX3 E2F7 EVX1 TAL1 FOXO3 ZNF746 TBX20 FOXF2 ZFP42 ZNF667 MNX1 PKNOX2 EGR4 ZNF219 EN1 EMX1 ZBTB20 NKX3-2 FOXJ3 ZNF513 FOXO1 BATF3 ZNF263 KLF3 ZBTB7C ZBTB16 PRDM13 ZNF784 LBX2 FOXP3 NHLH1 DR1 NKX2-8 TBR1 GBX1 ZNF639 MECOM FOXS1 ZBTB8A NKX2-2 GFI1 ZIC3 SALL4 ADNP ZNF652 RAX2 NFIL3 KLF7 IRX5 MEOX1 FOXN4 ZSCAN16 NOBOX ZNF740 ISX NEUROG2 AEBP2 ZIC4 ZSCAN10 GBX2 CAMTA1 DMBX1 HMBOX1 ZNF217 ZBTB46 ZBTB5 NKX2-6 ZNF300 OVOL2 SP8 THAP1 ESX1 ZFP64 FOXC2 ZSCAN21 MGA MYCL HLF FOXK1 UNCX GLIS2 E2F8 ZBTB49 ZFHX4 HMX2 BSX ZKSCAN3 CREB3L3 MKX JDP2 ZBTB2 TBX15 DRGX ZNF713

Column: 41598_2018_32146_MOESM2_ESM.xlsx-TableS3-Unnamed_5; 41598_2018_32146_MOESM2_ESM.xlsx-TableS3-Unnamed_6
Caption: Supplementary Table
Genes (5): ZNF197 ZNF211 ZNF133 TSC22D1 ZNF84

Column: 41598_2018_32146_MOESM2_ESM.xlsx-TableS4-Unnamed_2
Caption: Supplementary Table
Genes (1187): LHX6 CDC5L CREB3L1 MEIS2 ZC3H3 TBX20 YBX1 HIVEP3 ZFPM1 TBX19 ZNF541 BARHL2 HOXC12 SOX2 HHEX FERD3L ETV4 ATF2 MXD4 CHRAC1 ZNF800 HELZ HEY2 H2BC14 PITX2 ETV3 TIGD5 ZC3H13 DLX4 ZNF782 HOXC13 TFAP2D ASCL3 ZNF717 BCL11B ZBTB14 ZNF428 BBX SREBF2 SP1 SIX5 REPIN1 ZNF362 DDIT3 GATAD1 ZNF572 FOSB RFX5 ZNF511 ZNF32 HSF1 ZBTB49 NFYA ZNF575 HSF5 HOXB3 ZNF467 ZHX3 MYOD1 HIF3A DLX3 GATA4 HMX1 GATA1 TFDP1 ZNF189 ZNF703 HOXA5 SP4 ZNF462 NCOR2 ZBTB40 GBX1 MNX1 SP3 ZBTB46 MYT1 MYT1L ZNF558 TSC22D3 DRAP1 ZNF593 MST1R SMARCA5 STAT5A DMRTA2 CTCF NHLH1 NR3C2 ZBTB37 FOXD2 BATF OVOL1 ZC3H7A TERF2IP NOTO ZBTB20 ZC3H4 ZNF268 ZBTB41 POU1F1 CSDC2 ATF1 ATF6B RAX MLXIPL ARID2 GPATCH8 RAX2 ASCL2 TBX6 GFI1 NR1H2 ALX4 MYRF NFIA EBF3 MIER2 PLXNC1 MIXL1 ZFP42 ZNF181 PDX1 SHOX MYC TBX3 LHX9 ATOH1 FOXO3 ZNF81 ZNF444 CHD1 TBX2 H2AC6 ZNF213 EXOC2 PPP1R10 ZNF521 DMAP1 ZNF568 CIC NFXL1 ZNF774 ZC3H10 NCOA3 ZNF180 LBX2 ZBTB34 HNF4A EDF1 STAT2 TSC22D4 MYBL1 RBM5 HOXB13 NKX6-3 EBF4 HOXC10 UBP1 NOC3L DPF2 NPAS2 EBF1 SATB1 RFX8 FOXA3 PROP1 THAP6 FOXO4 SOX15 BACH1 NR5A2 ZNF574 ZRSR2 NKX6-1 HOXA6 ZNF341 SOX30 KLF10 VSX1 RORA ID1 KLF5 FOXM1 GSC TFCP2 ZNF366 THAP9 BSX NR2C1 ZNF175 ZNF416 IRF3 ZBTB18 SNAI1 CREB3L3 POU4F2 ZNF850 ZNF768 ZNF710 ZNF639 BMAL2 CAMTA1 HMX3 TCF12 TBX10 TFAM DMRT3 GLI3 E2F5 TRMT1L ZNF235 VAX1 ATF3 ZBTB38 ZNF211 ID2 IRX3 FOXA1 MAX RARB MLX ZUP1 HOXC4 DNAJC1 EGR1 ZNF551 NFIC BHLHE22 ZNF35 TP53 GABPA SP2 TEAD1 RFX2 HIVEP2 ZNF414 TAL2 GATA3 JUN NEUROG3 U2AF1L4 PBX1 ZNF786 ZNF583 NFATC2 NFATC1 IRX1 ZSCAN4 ZC3H7B TBX21 NFKB1 BNC2 FOXI2 ZNF410 ZNF397 ZNF319 ZNF25 IRF2 ZNF793 ELK1 SP7 NR1H3 HELT SMAD6 CSDE1 IRF6 IRF4 FIZ1 ZNF16 FOXP3 MSGN1 MNT HOXD1 SMAD3 OSR2 UNK ST18 WIZ PLAG1 ZNF446 ZNF106 THAP10 NR2E3 ZNF829 ETS1 STAT6 ZNF496 RBPJ ZNF79 ZC3H6 NEUROD1 GRHL3 BARHL1 H2BC21 WDHD1 USF2 NKX3-2 HOXB7 NFE2L1 MGA DRGX ASCL4 IRF1 DHX57 ZNF76 MKRN2 ZNF514 FLI1 ZBTB26 HES5 NOBOX POLE3 HIVEP1 ZNF532 UNCX ZNF280C ZNF93 MYSM1 ZFP62 ZSCAN23 MESP2 MXD3 BCL6 SOX1 RCOR1 GATAD2B NR5A1 RREB1 FARSB ZNF507 MYF5 NFIX DMRTC2 ZNF581 ZSCAN10 MTA2 ZNF502 ZSCAN12 TFAP2A CHAMP1 PITX3 JUNB ZBTB10 MLXIP ZNF618 VDR CRAMP1 MKRN1 REST FOXD4L1 NR2F2 CARHSP1 IRF9 MTF1 NOC4L SOX13 ZNF622 ZFHX3 ZNF329 HBP1 CDX4 SP8 ZNF114 KLF4 HSF4 ZFP36 NR1I3 ZBED2 ZGLP1 BCL6B SALL4 ISL1 PRDM1 HOPX PAX2 HOXA7 FOXI3 ZNF653 ZNF45 ZBTB33 NR4A2 ATF7 NFYB PRDM2 TFAP4 ZNF445 HES6 ZXDC SPI1 HOXD10 DZIP1 MZF1 ZNF74 SNAPC4 HOXB4 ZBTB16 RARA FOXI1 FEZF2 FOXJ3 ZFP57 E2F4 ZNF473 TSHZ2 YEATS4 PROX1 HOXD4 EZH2 ZFHX2 TLX2 THRA ZNF385C ZNF628 UBTF THAP12 HOXC8 NKX2-3 ZSCAN9 TBX15 PAX9 ESRRB NSD2 HNF1A FOXH1 ZSCAN21 ZNF783 ZMAT4 RELB TOX2 TFEC GATA6 SOX5 ZNF789 PMS1 NR2F1 HSF2 MBNL3 PLXNA2 FOXB1 ZNF18 ZNF831 ZNF554 THAP11 ZNF398 THAP2 ZNF605 ZBTB7B JAZF1 KLF3 GRHL1 CLOCK ZBTB47 SMARCE1 SP5 ZNF19 ZFHX4 YY1 ZKSCAN7 MYCN POU5F1 ZHX2 ZNF565 ZNF146 ERF HIC2 SPIC MAF BATF3 ZNF385A POU6F1 MTA1 RXRG ZNF420 OVOL3 SMAD9 GLI2 CREM ZNF148 TEAD3 HNF4G ZFY ZNF214 RCOR3 SMAD7 ZNF454 NR1H4 ZNF436 NFKB2 ZBTB24 FOXD3 GSX2 KLF11 BHLHE41 FOXS1 ZNF77 KMT2D FOXO1 TRERF1 HOMEZ ESRRA AEBP2 TIGD7 ZNF292 BRPF1 BHLHA9 ZNF395 HES4 ZNF12 MBNL2 MSX2 VSX2 ELF3 ZKSCAN1 NR3C1 NKX2-1 POU2F3 TFAP2B ZNF215 ZBTB12 DMBX1 MEOX1 CDX1 FOXC2 GRHL2 IRF7 ELF4 ZBTB7A DMRTA1 ZNF555 ZNF772 ZFAT LEF1 IRX5 ZNF839 PRDM5 BARX1 ZFP36L1 ZBTB3 MBNL1 SNAI2 FOXP1 DLX2 CASZ1 GATA5 THAP1 ARGFX SIM1 OTX2 HEY1 DPF1 ZNF24 HMGB1 TBX5 ZBTB1 ZNF419 ZNF248 GMEB2 RUNX2 TLX1 BNC1 SKIDA1 SP6 BACH2 MECOM HOXA3 FOXK2 POLE4 MIER3 U2AF1 TFCP2L1 HOXA1 ALX1 THAP5 IRX4 ZNF689 NR1D1 SHOX2 ZNF821 MYCL NKX2-6 RORC OTX1 ZBTB7C TERF2 ZNF784 TFAP2C ZNF276 ATOH8 OLIG3 ZNF711 RFX7 BHLHA15 ZNF787 ZFP90 ETV2 ELF2 PAX3 XBP1 ZC3H14 MEF2C ZNF570 ZSCAN26 PRDM15 ZNF197 RCOR2 PLXNA3 ZBTB43 CERS5 SLC30A9 FEV ZNF391 ZNF598 MET ESR1 ESRRG NR6A1 CREB3L4 NR2F6 OSR1 ZNF746 EPAS1 ZNF438 LCORL ZNF713 ZNF236 SKI MYNN DLX5 ZBTB39 ZNF280A ZNF358 NR0B2 TFDP2 ZNF383 NKX2-5 ZNF687 ZNF423 ZNF527 MEOX2 SLC2A4RG ZNF385B STAT1 NR4A3 KLF9 ZBTB35 RNF113A FOXO6 EVX1 ZFR FOXJ1 SOX6 ZNF200 ONECUT1 THAP4 ZNF41 MSX1 ZNF770 SMAD1 HMGB3 LMX1A TRPS1 PBX2 RBPJL ZNF529 AR POU3F1 PITX1 IKZF1 ZNF500 POU4F3 NR4A1 PRDM4 PRDM14 MYB E2F7 CBFB KLF1 SOX7 ATOH7 YBX3 ADNP2 E2F1 ZNF274 ZNF157 NFAT5 TEF NCOR1 CENPB HOXD13 MEF2A SPDEF ZSCAN29 HAND2 HLX ZNF566 HOXD11 SMAD5 LHX5 KLF12 RUNX1 DBX2 TBX4 LYL1 HOXB5 NFYC ZFP2 PRRX2 NUP42 CTCFL MXI1 ZNF609 ZNF576 TCF15 THAP8 E2F3 ZNF212 ZNFX1 MXD1 DUS3L ZNF404 SMAD2 KLF7 ZNF283 HOXB9 HEYL BHLHE23 FOXA2 KCMF1 ZC3H15 ZNF483 SMAD4 HES1 ZNF346 EGR4 ZGPAT SKOR2 ESX1 ZNF599 FOS GBX2 CERS4 LMX1B HOXA11 MEIS1 ZFPM2 TTF1 DNAJC21 NFATC4 KLF16 ZBTB21 TOX CAMTA2 TAL1 HOXC6 ZKSCAN2 ZNF684 TFEB ID3 TGIF1 HMG20A ZNF407 CREB1 MEF2D FOXK1 DMTF1 RLF ZNF697 ZSCAN2 MYBL2 ZBTB6 ETV1 ZNF567 LHX4 IRF8 ZBTB48 LIN28A ZEB1 PHOX2A RC3H2 CREB3 NKX2-2 TEAD2 ZNF133 ARNT TEAD4 TBXT TSHZ3 ZBTB44 FOXL1 EGR2 TBR1 POU3F4 ZNF449 AIRE MAFA RBM26 ZNF664 ZNF333 ZNF648 ZNF408 ZNF219 CEBPG THAP3 ZBTB9 HIC1 WT1 TCF7 FEZF1 THRB HAND1 BATF2 ELF1 EGR3 TIGD4 MEIS3 HMGXB4 GMEB1 FOXP2 PTF1A HOXD9 USF3 ZNF311 RBM22 ZNF143 PAX5 ZNF174 PPARG ZMAT5 E4F1 PLXNB3 ZNF282 RBM27 ELK3 SKIL PLXND1 ZNF296 ZNF217 PHOX2B PATZ1 ZNF169 ZNF335 TCF3 PAX7 SOX10 CEBPE RBM10 PKHD1 PLXNB2 ZNF345 NHLH2 NFE2L3 FOXJ2 ZNF382 VEZF1 PLXNB1 ZNF317 NCOA2 RUNX3 JDP2 IRX6 PPARD ZNF699 ZNF629 CPSF4 SOX17 STAT5B ZZZ3 TOX4 SIX1 SMARCA1 NR1D2 TOX3 HOXD12 NKX2-8 ZNF354C PPARA POGK HMBOX1 PRRX1 HIF1A ONECUT2 ZNF239 PBX3 ZSCAN25 ZNF304 ZNF584 ESR2 LIN28B E2F6 STAT3 CERS6 EHF NEUROD6 ZNF484 FOXN4 KLF8 YEATS2 SP9 MYPOP AHR ZFP1 SSRP1 ZNF683 SMARCC2 ZNF668 E2F2 DPF3 ZNF84 ZNF316 PRDM12 HMX2 POGZ VAX2 ZNF569 HOXB2 PLAGL2 CEBPZ ZNF263 SKOR1 ZIC1 ZEB2 ZNF300 ATF5 RARG CREB3L2 MITF ISX MAFK MYRFL INSM1 DMRTB1 ZNF597 ZNF705A MIER1 ZNF592 ZBTB25 ZNF771 TBX18 GLIS2 TBX22 GLIS1 ZNF667 HES7 LHX2 DMRT2 ZBTB11 NUFIP1 EMX2 ZNF777 ZFP3 NRL MYOG EN1 HOXC5 TRIM23 ZNF182 NFE2 NR0B1 NR1I2 HOXA2 GZF1 JRKL MIDEAS CUX2 NFATC3 ZNF677 ZNF34 ZNF623 TRMT1 ZNF536 MYF6 ZBTB32 ZFYVE26 ZNF792 PRDM6 FOXR2 NFIB ZNF692 DBP EZH1 MKX FOSL1 ZNF202 PAX1 ISL2 KMT2C IRF5 GCM2 HMGB4 FOXR1 ZNF582 OVOL2 ZSCAN16 NKX3-1 BMAL1 MAFG CRX EBF2 ZNF641 SOHLH1 ZIC4 CERS2 RFX3 ZNF644 HOXC11 TGIF2 HOXB1 SIX3 SOX8 TP63 ZBED1 BHLHE40 PKNOX2 TERF1 GSC2 ZNF3 NEUROD4 TCF4 FOXE1 HOXD3 IKZF5 HMGB2 CHD2 ZNF652 FOXN2 SIX2 EEA1 H2AC11 ZBTB2 ZNF277 ZIC3 PRDM10 TCF7L1 GFI1B REL RFX6 CREBZF NR2E1 HINFP ZNF384 RBAK ZNF512B ATF6 SALL1 ZNF205 TWIST1 MSC MAFB ZNF672 OTP NFX1 TSHZ1 ETS2 TCF23 ZNF184 KLF15 ZNF354A SREBF1 FOXL2 NEUROD2 PAX8 TIGD3 OLIG1 HESX1 ERG BCL11A PRR3 ADNP ZFP69 FOXF2 ZNF691 DLX6 RXRB DMRT1 MTA3 PBX4 ELF5 ZFP64 NEUROG1 MIS18BP1 ZNF526 ZNF367 ZC3H8 FIGLA ASCL1 ZNF140 ZBTB8A ZNF165 RELA NFIL3 ZC3H18 TSC22D2 TIGD2 ATF4 LHX3 ZNF518A TCF21 PROX2 USF1 ETV6 YBX2 ALX3 EMX1 GATA2 HES2 ZBTB17 IKZF3 RERE ZIC2 ELK4 SOX18 MAFF SNAI3 DR1 CREBL2 ZBTB5 NEUROG2 NPAS1 GTF3A PRDM13 ZNF134 DBX1 E2F8 RORB HOXC9 GCM1 ZNF827 BARX2 TLX3 TFE3 ZNF132 NR2C2 ZHX1 TP73 SATB2 GATAD2A ZNF394 ZNF606 ZNF451 PAX4 FOXN1 XPA HOXA4 RBSN TSC22D1 HOXA13 MEF2B SOX21 IKZF4 SRF DNAJC2 EOMES ZSCAN20 CASP8AP2 POU2F2 POU2F1 ZKSCAN4 TFAP2E ZNF516 HLF ZNF513 ZNF621 ZNF614 DLX1 FOXP4 RXRA PAX6 SMARCC1 NFE2L2 IRX2 MAEL SOX4 GLI1 ATMIN TCF7L2 ZNF613 PKNOX1 LHX8 FOXB2 LBX1 ZNF580 PLAGL1 ZNF142 ZNF7 ZBTB4 FOSL2

Column: 41598_2018_32146_MOESM2_ESM.xlsx-TableS4-Unnamed_3
Caption: Supplementary Table
Genes (1225): NFIC HOXC11 VEZF1 FEZF1 E2F3 LEF1 E2F8 HES3 TERF1 PRRX1 POU4F3 ZGLP1 TGIF1 LBX1 ZNF704 TGIF2 FOXD2 ZNF707 LEUTX NR1D2 SREBF2 TP63 CTCFL NKX2-4 FEZF2 MEF2C ZNF615 ZBTB39 ZNF341 TFAP4 KLF10 ZHX1 UBP1 TCF7 BHLHE23 ZIK1 ZNF513 NR2E3 ZSCAN2 ARNT RREB1 KLF4 NKX6-2 ZNF792 MYCL NEUROG3 NR1H2 HMGB1 MKRN1 ZNF554 ZNF446 CERS6 NCOR2 PKHD1 CTCF NEUROD1 FOXI2 SIM1 EBF2 FARSB ZNF354B ZNF729 TOX2 ZNF395 E4F1 ZNF319 RLF PITX1 ZNF619 FOXK1 RARG SKIDA1 TBXT ZNF668 MSGN1 DMRTA1 ZNF628 MYT1 MITF ZNF605 TRIM23 GLI2 SNAI2 FOXH1 SLC2A4RG ZNF551 MIS18BP1 RCOR1 ZNF576 MKRN2 E2F2 CREB3L3 SP6 SOX2 ZNF565 ZEB2 NR2C1 EBF1 PDX1 SOX10 ZNF236 ZZZ3 ZNF746 ZBTB20 RERE ZFPM2 RELA ELF3 THAP11 DDIT3 CAMTA2 PLXNB3 RAX2 HOXB3 POU2F1 E2F4 TFEB ZNF462 TRMT1 ZNF687 PAX9 PRDM15 RBPJ VAX2 ARNT2 NKX6-3 PRDM12 ZNF165 GFI1 ZNF780B ETS1 ASCL2 PRDM1 ZMAT5 FOXL1 ZNF410 GBX2 FOXP3 BRPF1 ID2 TRMT1L SOX8 IRX1 RBM10 HOXC13 NEUROG1 ZFP57 ZNF181 ZKSCAN1 ZFP36 TOX GSC ZNF277 CERS2 MNT SMARCE1 SOX7 CHRAC1 ZNF200 LHX4 HMG20B IRF7 ELF2 ZNF300 SP1 LHX8 MTF1 ETV2 ZBTB43 ZNF24 MYOG SNAI1 UNKL HOXA11 ZFP42 NR1I2 ELF4 HIC1 ZNF112 MYF5 MEOX1 WIZ GATAD1 MNX1 IRX6 BHLHE22 ATF4 TFAP2D ISL1 TBX20 ZFP3 KLF15 ZNF618 ZNF296 ZFYVE26 HOXD1 ST18 HNF1A HOXD10 JDP2 OLIG1 ZFP36L1 ZNF629 ZBTB47 ZBTB16 RARB ZBTB40 NCOA2 E2F1 EGR4 RBM5 ZNF391 HIF3A ZIC1 ZNF775 PEG3 ZFP1 KLF3 BATF3 GRHL1 ZNF699 TIGD5 SATB2 ZNF511 SOX6 FOXC2 ATF5 ZNF606 SKIL ATF3 FOXJ3 PRR3 EMX1 ZNF45 TFCP2 EN2 ISX IRF3 ZC3H3 TLX3 CDX2 ZNF329 PKNOX1 ZNF132 MYNN DPF2 ZNF800 ALX4 HOXC10 CASP8AP2 NR4A2 RBPJL NR1H3 ZC3H4 ARGFX SP3 ONECUT2 ZNF394 NEUROD4 ZNF280A LHX5 ZXDC PAX4 ZKSCAN2 BMAL1 HOXB13 BNC2 ZSCAN10 HOXC5 SOX17 ZNF407 IRX4 HIF1A FOXD3 TBX15 EEA1 ELK3 LMX1A ZNF574 OVOL1 POU2F3 HSF2 NR0B2 MXI1 TBX18 NKX2-5 ZNF354C ZNF282 VSX2 ATOH8 MAFA SIX5 HHEX CEBPG MTA2 PAX2 ZC3H7A HOXD11 ZNF276 MTA1 PPARG NCOA1 ZNF189 ZNF438 RBSN ZNF512B ZNF548 MAF BHLHE40 LMX1B MLX HELT E2F6 NFYC GSC2 LIN28A ZBTB6 POU5F1B HOXB1 DLX6 SOX18 GRHL3 ZNF641 ZSCAN23 ZNF385A CARHSP1 PRDM4 ATF1 ZNF483 NFE2L2 RCOR2 IRF8 ZNF76 ZNF213 DLX1 ALX3 GSX2 MGA ZNF592 LHX2 ZNF354A POU3F4 KLF8 IKZF1 ZSCAN9 ZNF362 ZNF789 HES6 FLI1 ZNF214 HMGB4 CREB3L2 GZF1 BATF ZBTB5 TSC22D2 ZC3H10 HES4 ZFP64 ZNF211 POGZ RORB ZNF787 ZNF768 TSHZ3 ZNF263 HOXB4 ZC3H11A TFDP1 RFX8 NFATC4 TFAP2B ZNF703 PLXNA1 CREBL2 MIER2 KLF1 STAT1 HEYL ZNF532 MAFB ZNF653 NR2F6 ZBTB12 ZNF18 MTA3 IKZF2 IRF6 IRF2 CUX2 PRDM7 ZBTB17 ZNF333 ZNF568 TRPS1 ZNF114 ZIC4 MYC DMRT3 EDF1 ZGPAT EGR3 HSF4 CAMTA1 NR2E1 POLE4 FOXO4 FOXD4L5 ZNF280C MECOM ZNF691 ZNF212 ZNF454 MEIS1 POU3F2 ZBTB38 ZNF428 THAP8 MYB ALX1 IKZF5 HEY2 U2AF1L4 HLF DRGX NFXL1 HOXA5 STAT3 ELK1 ZNF169 TIGD2 ZNF623 PTF1A ZNF175 SALL1 MEF2D NFE2L1 ZNF77 KLF16 CEBPE ZNF251 NUFIP1 FOXA2 ZNF793 PRDM2 ZNF583 THAP2 RXRA ZNF451 ETV3 ZNF692 NR2C2 EPAS1 TEF ZNF572 AIRE ZNF598 TEAD2 MSX2 HLX FOXN3 ADNP NSD2 CASZ1 TEAD3 IRF5 FOXP2 ZC3H8 ZBTB37 ZNF770 PLAGL1 HOXA7 ZNF516 ZNFX1 FOXR1 ESX1 ZNF772 LCORL ZNF771 MSC MST1R SMAD7 ZNF304 EGR1 PLXNC1 ZSCAN21 ZSCAN12 FOSB TIGD4 CREB3L1 SP8 RORA NFKB1 ZBTB46 POU2F2 IKZF4 OTX1 NPAS1 DBX2 OVOL2 ZNF697 NHLH1 SIX2 HMGB2 NFKB2 ASCL1 FOXL2 CDX1 HMBOX1 SMAD3 ZNF684 TOX3 IRF9 SIX3 BHLHA15 UNK SMAD1 AHR HOXA2 MYCN YY1 ERF TOX4 ZC3H14 MXD3 HMGXB4 HNF4G HIVEP2 RUNX3 ZNF566 TSC22D3 PRDM14 SMARCC1 ATF6 GMEB2 ZNF541 HMX2 DR1 TCF7L2 ZNF467 ESRRG SSRP1 TLX2 ZBTB2 ZNF414 TLX1 ZNF710 BARHL1 ZNF677 ZNF624 CREB3 MAFK NKX2-3 PHOX2A HOXC4 TCF23 LYL1 MBNL1 NR5A1 TRERF1 ZNF174 ZNF404 CPSF4 ZNF449 TFAP2A INSM1 RORC NEUROG2 MIXL1 ZNF569 NPAS2 PRDM6 NKX2-8 FOXM1 PAX8 TFAM MEIS3 ZNF142 ZNF217 ZNF556 TCF21 PKNOX2 EZH2 GABPA ZFP2 HIVEP1 CIC JAZF1 ONECUT3 NKX6-1 DPF3 ZNF567 UBTF HBP1 BARX2 FOXN2 FOXP1 YBX1 FOXN1 THAP9 ZBTB1 ETV4 ZNF783 MIER3 HMG20A HINFP ZNF777 SPI1 THAP4 ZNF385B EBF3 NFATC3 IRX2 PITX3 ZBTB44 GLI1 ZNF711 PLAGL2 ONECUT1 ZFP69 RFX7 ZNF555 FIGLA PRDM10 ZNF134 SMAD4 PBX2 ZNF639 BNC1 NCOA3 SNAPC4 HOXD13 ZNF367 NEUROD2 ZNF652 PGR HOXA3 GATA1 SOHLH1 NEUROD6 CBFB FOXJ2 HOXD4 SRF ZNF609 NFIA HELZ KLF5 ZNF575 LIN28B HOXD9 FOXE1 ZNF500 ZNF705B OTX2 ZNF613 ZBTB14 ZNF135 RFX5 ZNF184 DBX1 POLE3 GATA2 PITX2 GLI3 BCL6B ZNF382 MEF2A DMBX1 ZNF713 ZNF74 ZNF502 DLX3 ELF5 DPF1 XBP1 JUN TBX21 NFE2 ZNF644 SPDEF HMGXB3 SOX15 CERS4 ZC3H6 LHX9 ZNF638 ZNF358 VDR AEBP2 FOSL1 RC3H2 RFX3 MYOD1 HOXA1 MYRF ZNF579 STAT5A PLXNA2 SOX9 THAP12 ESRRA BCL11A POU6F1 NR0B1 ZUP1 HOXA13 DHX57 BCL6 ZNF839 UNCX RAX ZBTB33 HIC2 SP9 MBNL2 HAND2 PLXND1 DLX5 TFEC ZNF398 LHX6 PAX1 RXRG PRDM5 NOC4L RCOR3 EGR2 MBNL3 MYBL1 SATB1 FOXB2 STAT5B ZNF473 ZNF444 TSHZ1 ZNF607 SMAD6 TEAD1 ZSCAN20 ETV6 SHOX ZFP92 ESR1 CREB3L4 HSF1 OLIG3 OSR2 ZNF16 ESRRB PAX5 SIX1 ZBTB3 ZKSCAN3 NKX2-6 ZFHX2 FOXA3 ZBTB26 RXRB ESR2 NFYA GATA5 ZBTB49 ZFR2 HIVEP3 ZNF316 WDHD1 TBX2 DMAP1 MYRFL ZSCAN29 PHOX2B RARA PPARD ZNF648 ZKSCAN7 TBX22 SKI ZFHX4 IRF4 TERF2IP HESX1 FOXS1 ZNF599 SP4 ZNF526 ZNF507 ELK4 GPATCH8 TCF15 NKX2-1 ATOH1 BATF2 MYT1L ATMIN ATF6B MYPOP HOXA4 TSHZ2 PBRM1 FOXF2 OVOL3 SOX21 ZBTB21 E2F7 ZNF7 ZNF366 NR6A1 GMEB1 HOXC8 EVX1 DNAJC2 ZNF311 TBX3 ZSCAN25 FOS MAFG E2F5 HOPX POU3F1 FOSL2 ZNF283 ZFP82 BDP1 ZBTB9 ZNF239 ZNF646 ZNF235 GCM1 HOXB2 ZNF717 WT1 ZFP90 KMT2C PLXNB1 PROP1 THRB EOMES CENPB ZFAT SMAD2 TAL2 NCOR1 THAP3 ZNF521 SHOX2 GATAD2B RFX2 SMAD5 USF2 BHLHE41 PPARA ZNF536 AR GATA3 TSC22D4 EN1 ZMAT1 ZFR ZNF546 DMRT1 ZSCAN4 HOXA6 ZC3H7B NFIX ZNF558 CREB5 PRRX2 ZNF436 ZBED1 ZFY SMAD9 HSF5 TBX6 ZFP62 PKHD1L1 MEIS2 KLF6 ZNF106 ZNF35 REST NOBOX NR2F2 DRAP1 HEY1 ZNF581 SKOR2 SOX5 POGK HOXB5 NOTO FOXN4 ZSCAN16 ASCL3 SMARCA1 ZBTB7B ISL2 DMTF1 ZNF786 BACH1 IKZF3 GLIS3 ZNF594 CLOCK FOXO1 MLXIPL THAP6 LHX3 ZNF782 OTP ZNF593 PRDM13 SP100 ELF1 PBX1 PLAG1 NR5A2 OSR1 TBX5 ZBTB4 ZIC2 ZNF32 BMAL2 MYF6 NR3C1 CHD1 SOX1 SMARCA5 TTF1 ZFP28 ZHX2 ZBTB35 TCF12 ZNF527 TP53 SOX30 DLX4 ZNF148 CERS5 ZNF829 ZNF672 RELB CRAMP1 ZBTB32 ZNF501 RUNX1 TCF7L1 ZNF784 DLX2 ZNF445 GATAD2A MZF1 ZBTB8A CDC5L MET HOXC6 ZNF814 DBP MSX1 POU4F2 ZNF580 FOXI3 BBX HOXC12 TBX19 PMS1 JRKL SLC30A9 ZBED2 CSDE1 NUP42 STAT6 ZBTB7C BHLHA9 SP2 BSX HES5 NFIL3 ATF7 NHLH2 ZNF3 GBX1 CREM ZC3H13 SNAI3 IRF1 PROX2 ZBTB11 ARID2 ZIC3 FOXJ1 ZNF831 ZNF12 FOXO3 NRL MAEL VSX1 ZNF317 FOXO6 NR4A3 TADA2B ZNF143 TBX4 RBM26 ZNF180 RBM27 JUNB PLXNB2 GATA6 CRX ID1 FOXB1 YBX3 TAL1 DMRTA2 SP5 HES7 IRX3 HMX3 SPIC TBR1 GATA4 ZNF408 TFAP2C NKX2-2 ZBTB25 HMX1 ZNF335 ZNF773 NKX3-2 ZNF683 REL MYSM1 YEATS4 HOXD12 ZNF215 DMRTB1 ZNF23 KLF7 ZBTB41 TFAP2E ZNF518A STAT2 ZNF667 VAX1 PRDM16 RBM22 NR1I3 CSDC2 PATZ1 PAX3 POU1F1 ZNF614 RUNX2 ZNF205 BACH2 TCF4 YBX2 NKX3-1 HAND1 EXOC2 GRHL2 DMRT2 HES2 LCOR MYBL2 ZHX3 ZNF570 THAP10 PLXNA3 NFYB KMT2D ZNF827 SKOR1 NFE2L3 EZH1 ZMAT4 CHD2 TCF3 NFATC1 BCL11B ZFHX3 ZNF518B ZIC5 PROX1 ZNF274 SRY CREB1 ETS2 TFDP2 NR1D1 FERD3L RFX6 LBX2 HMGB3 PAX6 SP7 ZNF821 DNAJC1 TBX10 ZC3H15 ADNP2 ZNF346 GCM2 MKX ZBTB48 MAX CDX4 FOXA1 HES1 MAFF ASCL4 ZNF79 ZNF202 TWIST1 PBX3 ZC3H18 HOXB9 TIGD7 ZBTB24 MXD1 ZNF622 MESP2 ZNF157 ZNF689 ZNF384 MIDEAS NFAT5 FOXI1 HNF4A EHF PBX4 ZBTB10 NR2F1 KLF11 NR1H4 ZNF25 ZEB1 THAP5 ZNF219 ZNF292 ZBTB18 ZNF496 ZBTB7A SOX13 ETV1 YEATS2 BARHL2 ZNF182 DNAJC21 U2AF1 MXD4 ZNF597 ZNF740 ZNF654 ZNF584 ZNF248 RBAK CEBPZ REPIN1 KLF9 EMX2 ZNF140 ZNF423 ZNF484 ZNF774 MEOX2 PAX7 DUS3L HOXB7 TFE3 GLIS1 CHAMP1 EBF4 FEV MIER1 GTF3A ZBTB34 ZSCAN26 HOXC9 ZNF385C FOXR2 HOXD3 ATOH7 GLIS2 TEAD4 NR4A1 USF3 ZNF264 MLXIP ERG ZNF34 SREBF1 ZFPM1 DZIP1 SMARCC2 KCMF1 TERF2 IRX5 SOX4 KLF12 THRA THAP1 NR3C2 ATF2 ID3 TFCP2L1 NFIB PPP1R10 BARX1 NOC3L ZNF514 ZNF81 ZNF664 GFI1B USF1 TP73 FOXP4 SALL4 NFATC2 CREBZF TIGD3 ZNF146 XPA NFX1

Column: 41598_2018_32146_MOESM2_ESM.xlsx-TableS5-Unnamed_2
Caption: Supplementary Table
Genes (711): SIAH2 RBPMS ZNF512B UIMC1 KAT2A MYOCD NSD3 POLR1A TMF1 PICALM PHB2 STRA8 AR GTF2IRD1 BCL9 NFKB2 SRSF2 CXXC1 EDF1 HSFY1 CBFA2T2 PTMA RBM39 BRD8 ZMYND8 RPS3 DNMT3A MAPK14 INO80 SFMBT2 TDG EYA2 ZNF281 ZNF829 PPIE SS18 SMARCAD1 PNRC2 CCNC SNAPC5 VGLL4 MPHOSPH8 SIN3A MDFI CIITA BHLHE41 ETV5 ZNF783 RFXANK SMARCA2 PARP14 SSX4B KLF6 CCDC59 CHD4 CRY2 L3MBTL2 HIP1 SUV39H1 PCGF2 WWP2 CNOT6 SRCAP PSMC5 GMCL1 RYBP WWP1 ZBTB1 MECP2 NCOA5 ZNF92 LPIN3 NLK SMYD1 ARID5A MAGEA2 NOTCH1 PPP2CA MDM2 HMGB2 POLR2J TAF9B PSMD9 MTA2 TXK HDAC9 PRKAA1 KMT2E SERTAD1 INO80E ANP32A NOC2L BANP POLR2C IRAK1 KMT2A URI1 UBE2I THAP7 RFC1 PEX14 EWSR1 AXIN1 KHDRBS1 DDX17 ZNF33B CDK5 RB1CC1 MAP3K7 PRMT2 SAP30L NFKBIB TRIM11 GMNN GTF2A1 TFIP11 VHL TDP2 CDK8 CHD5 DDX20 MBD1 HIPK2 AKT1 POLR1H LRPPRC SUFU NFKBIZ USP21 SUZ12 SUPT20H CNOT6L HDAC1 SMARCE1 HNRNPUL1 ASF1A MAP2K6 CNOT2 ZFPL1 SETD7 TSG101 ARID4B HDAC2 SQSTM1 TAF1B TCEANC SAP130 PRKAA2 CNOT3 IWS1 BRD3 SAFB2 ELP2 NRF1 MED6 HDAC7 TXLNG HMGB1 HABP4 MRTFB TBX22 ZSCAN4 YWHAB CDKN2A E4F1 RPRD1B GABPB2 RFX1 MYBBP1A AGO1 PPARGC1B HOXB5 NRIP2 NKAP THRSP EP300 ABL1 ZNF639 ANKRD1 KAT8 SUPT6H MED15 BTK HCFC1 BRCA1 MED19 CEP290 CRTC3 PNN BRCA2 EAF2 ERCC3 KMT2C LITAF MYCBP RPL6 FBXW11 HEXIM2 LIN9 USP16 TRIM24 NR0B2 PRICKLE1 TBL1X EEF1D EYA1 HNF1B ELOA CTNND1 RBBP4 CBX1 ARRB1 TRAF6 SSX4 KDM5C MED7 NR3C2 KEAP1 CUX1 PSPC1 PRMT7 FHIT TXN IKBKB MCRS1 TP73 GTF2B CDK2 HDAC6 RBBP7 FOXD4L6 ZNF23 ZNF772 TULP3 ARID1B LIN28B TAF5L POLR1C HP1BP3 VEZF1 TLE5 RALY SRRT BRD2 GLI3 DNMT1 ASH2L KAT2B PTP4A3 ERCC2 TOPORS PLCB1 KMT2D BHLHA15 DYRK1B DCAF1 NOL11 BRMS1L MAGEA1 PHB1 TRIM28 THRAP3 PAX5 POLR1D MAPK1 BRD7 MRTFA PGR ATRX DLX4 KDM1A CNOT7 GABPB1 FERD3L PRKN ZNF695 TAL2 ZNF473 ANKRA2 NCOR2 AJUBA LOXL2 GCFC2 WWTR1 ZBTB42 ZIM2 ITGB3BP DPY30 ZNF248 POU5F1 NCOA7 PFDN5 GTF2I SKIC8 RFX6 ING4 MTDH NOTCH2 UTP15 PHIP BAZ2B SIN3B BAZ1B CBX3 MAP2K1 DHX36 MTA3 TRIM27 WAC CCAR2 HCFC2 SETDB1 ZBTB38 DDX5 NCOA2 SMAD7 NCOR1 MSGN1 L3MBTL3 SMYD2 PRMT5 SAFB CCNH PIAS3 GTF3C4 HIPK3 XRCC6 SETD1A ERBB4 CBY1 HIF1AN CXXC5 MMS19 CBL SFMBT1 TNIP2 CIART XAB2 HNRNPK KMT2B RNPS1 ZNF326 HNRNPDL POLR2G POU6F2 RB1 SIRT6 VGLL1 MAGEA11 DAXX CDK9 CBX5 MAD2L2 HMGA1 SETD2 UXT CHUK HDAC8 RBFOX2 JMY MED31 TARDBP SLIRP TERF2IP VPS72 ZBTB47 ELF2 MAGED1 TFPT BRD4 HDAC4 CTBP2 TAF1 POLR2L ZGPAT HEATR1 KHDRBS2 SIRT7 RSF1 AFF1 ILF3 RCOR1 TTF2 TSPYL2 MAGEA2B IER5 ZNF638 IKBKG CTNNB1 ZMYND11 MED24 ZNF581 HMG20A GATAD2B SIRT1 RUVBL2 ZNF774 CSRP3 HIPK1 NFKBID CALCOCO1 CSNK2A2 TCEAL2 PTPN14 ING5 HR MORF4L2 KHDRBS3 THRB INO80B PML PAX8 MED25 ATAD2 TCERG1 NFKBIE YAP1 ATF7IP DACH1 BUD23 XRCC5 PAGR1 PPP1R13L GTF2F1 BMI1 KDM2A DYNLL1 CIRSR NAT14 GTF3C1 CBX4 BIRC5 ZNF773 SAP30BP NUP133 PHF8 CCDC85B DAPK3 SMURF2 CBX8 MED1 PIAS4 TWIST1 ZNF550 ZNF16 ZNF592 TRRAP SUMO1 CHD2 FABP4 CNOT11 ZC3H12A KDM5B MLF1 BTRC NME2 PPP5C DNMT3B TRIP13 CHEK2 DNAJC17 CASZ1 ASXL1 TAF1D JUP CTBP1 SERTAD3 HDAC3 GTF2H1 CLOCK EGFR MUC1 KHSRP NAB2 ASCC3 NR0B1 ZNF648 CTR9 PELP1 SNF8 TWIST2 TADA3 TAF4 PUF60 IRAK1BP1 SSX3 SUV39H2 ESF1 CRCP GLRX2 JMJD6 ARNT2 TAF6L MAPK13 ATXN1 TGFB1 ILF2 ATN1 TTF1 ZNF451 GPS2 SIRT2 COPS5 AATF CCND1 ELOB POU2AF1 YY1AP1 SNIP1 ASCL4 CCNK KAT6B CHD3 CBFA2T3 ING3 DNM2 BTAF1 HES6 TRIP6 RIPPLY1 ELP1 SMARCC1 TRIB3 CDKN1B DENND4A SF1 IRF2BP1 HOXA10 BAZ1A SMAD6 KAT5 ACTL6A TRIP4 RUNX1T1 APEX1 CREBRF CITED2 FHL2 PIAS1 BCAS3 ARID2 NSD1 ZXDA RARB PHF19 PAX2 HSFY2 ZNF331 ZNF626 DNAJC2 ALKBH4 ZNF503 TRIM33 CRTC1 ZBTB22 TCEA2 NRIP1 FHL5 RNF14 DPPA4 PLAGL1 LDB1 RUVBL1 EEF1A1 POLR3C SRC PHF5A ZNF564 EED CHD8 CAVIN1 NFKBIA ZNF319 PARP1 MAPK3 CGGBP1 DDIT3 EHMT1 VGLL2 PPARGC1A OLIG3 MED27 PIR PHF21A YBX2 LDB2 RRP8 ZNF404 FUS HOXB9 PPP1R1B DVL2 ZNF792 CALR PAXIP1 HELLS YAF2 SCAND1 LPXN MED23 ADNP2 HDAC5 RNF4 MEN1 KAT7 SP100 MAGEA4 SFPQ PIAS2 RIOX1 RNF111 CHCHD2 PRPF6 PCBD1 SMARCD2 CIDEA DDX21 POLR2B ZNF511 THAP11 ARID1A MBD3 NEK6 HSBP1 KCTD1 SGF29 DDX1 TLE1 HIRA RBL1 MYPOP LBH SOX9 PRMT6 IRX2 MTA1 LIN54 NONO SMARCA4 VPS25 UBE3A TP53BP1 CCNE1 NELFA YEATS4 CRTC2 PHF1 CDC73 TAF3 NCOA3 HNRNPAB CREBBP MBD2 CPNE1 COMMD1 PPP2R1A BRMS1 RPS6KA5 ERBB2 SMARCD1 ZNF688 ENO1 POLR2E THAP5 PRR13 EAF1 PRMT1 ELOC SNW1 TOB2 SMARCC2 PPM1A HOPX TONSL ZNF138 ERCC6 ZNF490 RBL2 CITED1 PPP1R8 NCOA6 PNRC1 PTOV1 CDK7 TBP C1QBP THOC1 NIF3L1 MAGEA6 BAHD1 AKAP8L SPEN CDCA7L ZMYM5 KAT6A WDR5 ATXN1L CSDC2 MAGEA12 NCOA1 HDGF TRIP11 PDCD4 GTF3C5 ZNF595 CNOT1 TAF9 GTF3C3 DEDD UTP4 ZMYM2
